Paper: PMC7576122
Source: Rummagene, which extracts columns of genes from supplementary tables. Genes are given as human symbols even where the study used another organism, and not in the table's order.

Column: 41598_2020_74989_MOESM1_ESM.xlsx-Table1-vag_cs_all
Caption: as highlighted in the volcano plot in Fig. 1A and listed in Supplementary Table **S1**  Supplementary Tables
Genes (82): ALDH1A1 ANKRD22 AP3B2 APCDD1 ATP2C2 ATP9A AZU1 BMX BOK CD177 CD300LD CEACAM1 CEACAM6 CEACAM8 CHST7 CLEC4D CLIC3 CTSG CYP1B1 CYSTM1 DACH1 DEFA1 DEFA1B DEFA3 DEFA4 DHRS9 ELANE ENTPD7 FAM20A FAM89A FRMD4B GADD45A GAS6 GPR84 GYG1 HES1 HP HPGD IDI1 IL18R1 IL5RA ITGA7 KCNS1 KIR2DL2 LIPN LTF MCEMP1 MERTK METTL9 MMP9 MPO MS4A4A MYOM2 NEDD4 ORM2 PDK4 PDSS1 PFKFB2 PFKFB3 PI3 PLAC8 PRSS33 PRTN3 RETN RGL4 RHOU RORC S100A12 SEMA6B SERPINB2 SH3PXD2B SLC1A3 SLC37A3 SLC51A SPP1 ST6GALNAC3 TDRD9 TENM1 TMEM119 TMT1B TNNT1 UGCG

Column: 41598_2020_74989_MOESM1_ESM.xlsx-Table3-vag_cslabor
Caption: as highlighted in the volcano plot in Fig. 1A and listed in Supplementary Table **S1**  Supplementary Tables
Genes (403): ABCG1 ACER3 ACSL1 ACSL4 ADAM9 ADCY3 ADGRG1 ADGRG3 ADGRG5 ADORA3 AGAP1 AGFG1 AGTPBP1 AK5 AKR1C1 ALDH1A1 ALOX15 ALOX5 ALOX5AP ANKRD22 ANKRD35 ANOS1 ANXA1 ANXA3 AP1M2 AP3B2 APBB2 APCDD1 AQP3 ARG1 ARHGAP8 ATP11B ATP2C2 ATP6V1C1 ATP9A AUTS2 AZU1 BCL2A1 BCL6 BICDL2 BIK BMX BOK C1orf226 CACNA1E CACNA1I CACNA2D2 CARNS1 CAVIN3 CCL4L2 CCL5 CCR9 CD177 CD300LD CD36 CD40LG CD44 CD55 CD59 CDADC1 CDH26 CEACAM1 CHST7 CKAP4 CLEC4D CLEC5A CLIC3 CNIH4 COL5A3 COLQ CPNE5 CR1 CSGALNACT2 CTSG CTSW CXCR3 CXCR6 CYP1B1 CYP4F22 CYSTM1 CYYR1 DACH1 DDAH2 DDIAS DEFA1 DEFA1B DEFA3 DEFA4 DHRS9 DLC1 DNAH17 DNAJC25-GNG10 DPY19L3 DRAM1 DRC8 DUSP8 DYSF E2F2 EBF4 EFNA1 ELANE EMP1 ENPP2 ENTPD7 EPHB1 ERI1 EXOSC4 F12 F5 FAM110B FAM151B FAM167A FAM20A FAM217B FAM89A FCAR FCER1G FCGBP FCGR1A FCRL1 FCRL6 FGF13 FGFBP2 FLT4 FLVCR2 FNDC3B FRMD4B FRMPD3 FUT7 FXYD7 G0S2 GADD45A GALNT14 GALNT2 GALNT4 GAS6 GAS7 GASK1B GCA GCLM GCM1 GHRL GM2A GNAO1 GNG10 GNLY GPR141 GPR157 GPR160 GPR84 GTF2H2 GYG1 GZMH H2BC18 H2BC21 H2BC5 H3C4 HCN2 HERC5 HGF HK3 HLA-DQB2 HP HPD HPGD HS3ST3B1 HSD3B7 HTRA1 IDI1 IDNK IDO1 IFIT1 IGFBP2 IL17RE IL18R1 IL18RAP IL27 IL5RA IL7R INSC IRAK3 ITGA7 JAK2 KCNC4 KCNE1 KCNK13 KCNMA1 KCNS1 KIAA1671 KIF19 KIF1B KIF3C KIR2DS4 KIR3DL2 KLHL2 KLRG1 KRT72 KRT73 LAMB3 LAMTOR5 LDHA LGR6 LILRA3 LILRA5 LIPN LMNB1 LRFN3 LRRC75B LRRN1 LRRN3 LTK LY6E MADCAM1 MANEAL MAP2K6 MAPK14 MCEMP1 MCTP2 MERTK METTL9 MGAM MGST1 MICOS10-NBL1 MILR1 MKNK1 MMP28 MMP8 MMP9 MPO MROH6 MS4A4A MX1 MYO10 MYZAP NAIP NBL1 NDST2 NDUFAF7 NECAB1 NEDD4 NEFL NELL2 NFXL1 NLRC4 NLRP12 NOL3 NQO2 NSUN7 NT5DC2 OAS3 OASL OAT OLAH OLFM1 OLFM2 OLFM4 OLIG2 OPLAH OSM OTULINL PACSIN1 PADI4 PCOLCE2 PDE4D PDGFC PDK4 PDSS1 PDZD4 PECR PEX11G PFKFB2 PFKFB3 PGD PHTF1 PI3 PLAC8 PLB1 PLD4 PLEKHF1 PLEKHG5 PLSCR1 PNPLA1 POR PPARG PPP1R3D PRDM5 PRF1 PROK2 PRRT1 PRSS23 PRSS33 PRTN3 PSTPIP2 PTGDR2 PTGES PVRIG QTMAN RAB32 RABGEF1 RAI2 RETN RGL4 RGPD1 RHOU RNASE1 RNF141 ROPN1L RORC RSAD2 RTN4R S100A12 S100A8 S100A9 S100P S1PR5 SAMSN1 SBK1 SCN9A SDC2 SDHAF3 SEMA6B SEMG1 SERPINB1 SERPINB10 SERPINB2 SFRP5 SH3PXD2B SHOC1 SIGLEC1 SIGLEC8 SKAP2 SLC1A3 SLC25A24 SLC25A28 SLC28A3 SLC2A14 SLC2A3 SLC37A3 SLC44A3 SLC51A SLC71A2 SLCO4C1 SMPD3 SMPDL3A SNX3 SOCS3 SORT1 SOX8 SPATC1 SPNS3 SPOCK2 SPON2 SPP1 ST14 ST6GALNAC3 STEAP3 STK3 STOM SV2A SYN1 SYN2 SYNC TAS2R40 TBC1D8 TBX21 TDRD9 TEAD3 TENM1 TGFA TIPARP TLR5 TMEM119 TMEM260 TMEM92 TMT1B TMTC1 TNFSF13B TNNT1 TNNT3 TP53I11 TP53I3 TRPM2 TRPS1 TSHZ3 TSPO TUBB4A UBE2J1 UGCG UNC5A UPP1 USP18 VCAN VNN1 WASF1 WNT7A WSB1 XCL2 XCR1 XRCC4 ZBTB16 ZDHHC19 ZDHHC20 ZNF683

Column: 41598_2020_74989_MOESM1_ESM.xlsx-Table4-vag_csnolabor
Caption: as highlighted in the volcano plot in Fig. 1A and listed in Supplementary Table **S1**  Supplementary Tables
Genes (39): APOBEC3B AZU1 BATF2 C3 CAPN12 CD300LD CEACAM6 CEACAM8 CHIT1 COL17A1 CTSG DEFA1 DEFA3 DEFA4 ELANE ERFE ETV7 FAM20A HES1 HTRA3 IFI27 IFI44 KCNS1 LCN2 LGALS2 LTF MPO MS4A3 OCLN ORM2 PDK4 PI3 POLR2J2 PRTN3 RNASE3 RSAD2 SLPI TCN1 TVP23C-CDRT4

Column: 41598_2020_74989_MOESM1_ESM.xlsx-Table5-cslabor_csnolabor
Caption: as highlighted in the volcano plot in Fig. 1A and listed in Supplementary Table **S1**  Supplementary Tables
Genes (232): ACSL1 ADAM9 ADCY3 ADGRE1 ADGRG3 AGFG1 AKR1C1 AKR1C3 ALDH1A1 ALOX15 ALOX5AP ALPL ANKRD22 ANO10 ANXA1 ANXA3 AP1M2 AP3B2 ARG1 ARHGAP8 ATP11B ATP2C2 ATP6V1C1 ATP9A BCL2A1 BIK BMX CAPN12 CARD6 CAVIN3 CCDC163 CD160 CD177 CD44 CD55 CD59 CD82 CDHR1 CDK5RAP2 CEACAM1 CES1 CKAP4 CLEC4D CLEC5A CMPK2 COL17A1 CPNE5 CR1 CST7 CYP1B1 CYP4F12 CYSTM1 DACH1 DDAH2 DDIAS DHRS9 DPEP3 DYSF EGFL8 EMILIN2 ENTPD7 EPSTI1 ETV7 EXOSC4 FAM20A FCAR FCER1G FCGR1A FGF13 FOLR3 FRMD4B FSTL4 G0S2 GADD45A GALNT14 GALNT2 GAS7 GBP1 GBP5 GCLM GCM1 GGT1 GIPR GJB6 GPR84 GYG1 HBA2 HERC5 HGF HIP1 HK3 HP HPGD HTRA1 IDI1 IDNK IFI44 IFI44L IFI6 IFIT1 IFIT2 IFIT3 IGFBP2 IL18R1 IL18RAP IL1R2 IL27 ISG15 ITGA7 KIF1B KIF3C KRT72 KRT73 LAMB3 LAMP3 LCN2 LDHA LDLR LILRA5 LILRA6 LIPN LRRC70 LRRC75B LRRN1 LY6E MAP2K6 MAPK14 MCEMP1 MCTP2 MERTK METTL9 MILR1 MKNK1 MMP8 MMP9 MNMIP1 MROH6 MS4A4A MX1 MYO10 NAIP NDC80 NECAB1 NEDD4 NLRC4 NQO2 NSUN7 OAS3 OASL OAT OPLAH OSM PCOLCE2 PCSK1N PDE4D PDGFC PDZD4 PFKFB2 PFKFB3 PGD PLAC8 PLB1 PLEKHG5 PLSCR1 PNPLA1 POR PPARG PROK2 PRSS33 PSMC3IP RAB20 RAB32 RABGEF1 RAI2 RETN RGL4 RHOU RNASE1 RNASE2 ROPN1L RSAD2 S100A12 S100A8 S100A9 S100P SACK1A SAMSN1 SCN9A SEMA6B SERPINB1 SERPING1 SH3PXD2B SIGLEC1 SIGLEC8 SIGLEC9 SIPA1L2 SLC1A3 SLC2A3 SLC37A3 SLC51A SMPD3 SMPDL3A SOCS3 SPATC1 SPP1 ST3GAL4 ST6GALNAC3 STK3 STOM TAS2R40 TBC1D8 TCN1 TDRD9 TEAD3 TENM1 TIPARP TMEM92 TMT1B TNNT3 TP53I3 TRPM2 TRPS1 TSPO UGCG UNC5A UPP1 USP18 XAF1 XCR1 ZCCHC2 ZDHHC19 ZNF683

Column: 41598_2020_74989_MOESM1_ESM.xlsx-Table6-gene
Caption: as highlighted in the volcano plot in Fig. 1A and listed in Supplementary Table **S1**  Supplementary Tables
Genes (75): ALDH1A1 ANKRD22 ANXA3 AP1M2 AP3B2 ATP2C2 ATP9A C3 CD177 CD300LD CEACAM1 CHST7 CLEC4D CLEC5A CTSG CYP1B1 CYP4F22 CYSTM1 DHRS9 DLC1 ENTPD7 FAM20A FGF13 FGFBP2 G0S2 GADD45A GALNT2 GBP5 GCM1 GNLY GPR84 GYG1 HES1 HP HPGD IFIT1 ITGA7 KCNS1 LAMB3 LCN2 MCEMP1 MMP8 MMP9 MPO MS4A4A NEDD4 OPLAH PCOLCE2 PDK4 PDZD4 PFKFB2 PFKFB3 PI3 PLAC8 PLD4 PPARG PTGDR2 RETN RORC RSAD2 S100A12 SEMA6B SEMG1 SIGLEC1 SLC1A3 SLC44A3 SLPI SPATC1 ST6GALNAC3 TDRD9 TENM1 TMT1B UGCG XCR1 ZDHHC19
